Paper: PMC10617216
Gene lists read by software from the paper's tables and supplementary files (Rummagene). Names were converted to human gene symbols, whatever the organism studied; row order is not kept.

Column: 12987_2023_471_MOESM2_ESM.docx-0-Symbol; 12987_2023_471_MOESM1_ESM.docx-0-Symbol
Caption: In addition, absolute TEER and PCNaF values are provided in Additional file 1: Table **S3**  Supplementary Material 2
Genes (76): ABCA1, ABCA7, ABCB1, ABCC1, ABCC2, ABCC3, ABCC4, ABCC5, ABCG2, ACTB, AGER, APOE, AQP10, AQP11, AQP3, AQP5, B2M, CDH1, CDH5, CLDN1, CLDN11, CLDN14, CLDN15, CLDN16, CLDN17, CLDN19, CLDN2, CLDN20, CLDN22, CLDN23, CLDN24, CLDN3, CLDN4, CLDN5, CLDN6, CLDN7, CLDN8, CLDN9, CTNNB1, F11R, FN1, GAPDH, INSR, JAM2, JAM3, KRT18, KRT19, KRT8, LRP1, LRP8, LSR, MARVELD2, MCAM, MFSD2A, MUC20, OCLN, PECAM1, PPIA, RARA, RXRA, RXRB, SLC16A1, SLC16A2, SLC29A1, SLC2A1, SLC7A1, SLC7A3, SLC7A5, TFRC, TJP1, TJP2, TJP3, VEGFA, VIM, VWF, WWC2
